Paper: PMC6338345
Gene lists read by software from the paper's tables and supplementary files (Rummagene). Names were converted to human gene symbols, whatever the organism studied; row order is not kept.

Column: v1.xml-Table_1-VGSC_α_subunits
Genes (9): SCN10A SCN11A SCN1A SCN2A SCN3A SCN4A SCN5A SCN8A SCN9A

Column: v1.xml-Table_1-VGSC_β_subunits
Genes (8): SCN10A SCN1A SCN2A SCN3A SCN4A SCN5A SCN8A SCN9A
